Gene lists read by software from the paper's tables and supplementary files (Rummagene). Names were converted to human gene symbols, whatever the organism studied; row order is not kept.

Genes (62): PIK3CA, KRT83, PXYLP1, MAMDC2, PLCH1, FAM133B, STAG3, UBE2D4, TMEM132C, RABGAP1, EEA1, KRT2, SUGCT, PURB, CALCR, AK1, PDZRN4, CCM2, AMPH, OGDH, CCDC171, CDK9, AKAP9, ZNF804B, MECOM, EEPD1, PPP4R2, STXBP1, IQCJ-SCHIP1, NELL2, ZBBX, H2AZ2, ABCB1, NLGN1, SERPINI1, ANKIB1, NIBAN2, ASB15, KRIT1, CDK14, CFAP77, MCRS1, VWC2, CACNA2D1, MYL10, PRICKLE2, GLT6D1, KRT7, MIP, PPM1H, FASTKD4, KDM4C, PDCD10, RALGPS1, PBX3, THSD7A, SLC4A8, ARID2, SEMA3E, BRINP1, DNM1, NRCAM
Column: 41467_2023_42908_MOESM9_ESM.xlsx-SupplementaryData5-Unnamed_1
Caption: co-enrichment of the sporadic PIK3CAGoF variant and the somatic loss-of-function variant in CCM2 (hg19 chr7:4**5**)  Supplementary Data 5

Paper: PMC10622526
